Paper: PMC10311858
Gene lists read by software from the paper's tables and supplementary files (Rummagene). Names were converted to human gene symbols, whatever the organism studied; row order is not kept.

Column: 12893_2023_Article_2018.pdf-1-Wild_type
Genes (5): KRAS, MSH2, MSH6, MLH1, PMS2
